Paper: PMC10528072 (part 1 of 2)
Source: Rummagene, which extracts columns of genes from supplementary tables. Genes are given as human symbols even where the study used another organism, and not in the table's order.

Column: NIHMS1928302-supplement-3.xlsx-GSE66295_ASCL1-_MYC-targ_CpG-UCSC_RefGene_Name; NIHMS1928302-supplement-3.xlsx-GSE31848_ASCL1-_MYC-targ_CpG-UCSC_RefGene_Name
Caption: list of the analyzed CpGs, incorporating positions and annotations per GRCh37/hg19, is provided as **Table S2**
Genes (903): AAAS, AASDHPPT, ABAT, ABCB8, ABCE1, ABLIM2, ABTB3, ACBD7, ACTL6B, ACVR2A, ADA, ADAMTSL2, ADCY5, ADCYAP1, ADH5, ADHFE1, ADPGK, ADSL, ADSS1, AGPAT5, AHI1, AK7, AKT1S1, ALAD, ALCAM, AMACR, AMD1, AMH, AMPH, ANKRD10, ANKRD37, ANKS1B, ANO9, ANP32B, ANXA11, AP3B2, APLP2, ARFGEF3, ARFRP1, ARHGEF7, ARL4A, ARMC8, ARMCX4, ASCL1, ATAD1, ATAD2, ATAD3A, ATCAY, ATF4, ATF7, ATG4D, ATG9B, ATIC, ATP2A3, ATP4A, ATP5F1C, ATP5F1E, ATP5IF1, ATP5MC1, ATP5MC2, ATP6V1F, ATP8B1, ATP9B, AURKB, AVP, B3GNT7, BAALC, BABAM2, BAIAP3, BAMBI, BARX1, BCAM, BCAT2, BCL2, BCLAF1, BEND5, BHLHE22, BIK, BIRC2, BIVM, BLM, BMAL1, BMP8A, BMP8B, BNIP3, BRD10, BRD8, BRI3BP, BRSK2, BSN, BSX, BTBD17, C12orf75, C1QL3, C2CD4A, C2CD4B, C2orf15, C3orf52, C9orf72, CA5A, CA8, CACNA1A, CACNA1E, CACYBP, CADM1, CADPS, CADPS2, CALCA, CALCB, CALM1, CALML3, CALY, CAMK1D, CAMK2D, CANT1, CANX, CASP6, CASP7, CBLN1, CBLN2, CBX3, CBX5, CCDC191, CCDC24, CCDC28B, CCNA1, CCND1, CCNI, CCR10, CCT3, CCT4, CCT7, CCT8, CD46, CDC50B, CDH1, CDK4, CDK5R1, CDK5R2, CDKN2C, CDT1, CEBPD, CEL, CEP15, CEP162, CEP192, CETN3, CFAP61, CFAP65, CFL1, CFLAR, CHCHD1, CHD7, CHGA, CHMP4C, CIMIP2C, CISD3, CLDN18, CLDN3, CLDN5, CLDN7, CLGN, CLIC6, CLNS1A, CLPP, CNDP2, CNIH4, CNKSR3, CNOT4, CNOT6L, CNRIP1, CNTNAP2, COG4, COL22A1, COMMD8, COTL1, COX17, COX5A, COX8A, CPD, CRAT, CRIP2, CRY1, CRYBG2, CRYM, CSMD2, CSNK2A1, CSTF1, CTNNA2, CXCL14, CXCR4, CXXC4, CYB561, CYB5A, CYB5R1, CYP2J2, CYP51A1, DARS1, DBR1, DBT, DCLK1, DDB1, DDC, DDX17, DDX31, DDX5, DDX54, DEAF1, DERL2, DEUP1, DHX9, DLK1, DLL1, DLL3, DLL4, DLST, DLX5, DMPK, DNAJC1, DNAJC6, DNAJC8, DNALI1, DNASE1L2, DNER, DNM2, DOK6, DPH3, DPP6, DTNA, DTX1, DUSP26, DUSP8, DYNC2I2, EBNA1BP2, EEF1A1, EEF1B2, EEF2, EFHD2, EFNA1, EIF2S2, EIF4A2, EIF5A, ELAVL2, ELAVL3, ELAVL4, ELK4, ELMO1, ELP1, ENO3, ENTPD2, ENTPD8, EPB41, EPCAM, EPOR, EPRS1, ERH, ERICH5, ERO1B, ERP44, ESPL1, ESPN, ETS2, EWSR1, EXTL3, F11R, FAAH, FABP5, FAM111A, FAM131A, FAM149A, FAM174A, FAM178B, FAM3B, FASTKD4, FBLN7, FBXW7, FCHSD2, FERMT1, FGF14, FMN2, FMR1NB, FN1, FNBP4, FOXA2, FOXB1, FOXC1, FOXG1, FOXJ1, FUBP1, FUT1, FUT9, G3BP1, GABRB3, GAD2, GADD45G, GALNT3, GCA, GCH1, GCK, GDF15, GDF9, GDI1, GFI1, GFRA3, GJB1, GLRA3, GLS2, GMFB, GMPS, GNAS, GNG8, GNPAT, GOLGA7B, GPC3, GPR6, GRAMD2A, GRIK3, GRIN2C, GRM2, GRM8, GRP, GTF2IRD2B, GTF3C4, GULP1, HCN2, HCRT, HDAC5, HDLBP, HELLS, HES1, HMG20B, HMGA1, HMMR, HOOK1, HPSE, HRH3, HS3ST1, HS3ST6, HSD17B12, HSPA14, HSPA5, HSPD1, HSPE1, IARS1, ICA1, ID2, IFRD1, IFT70A, IGFBP2, IGFBP5, IL10RB, IL17C, ILDR1, ILF3, IMP4, INCENP, INF2, INO80E, INPP4B, INPPL1, INSM1, IPMK, IPO7, ISL1, ISLR2, ITGB1, ITPR3, JAG2, JAM3, JHY, JMJD6, JUNB, KBTBD3, KCNA1, KCNC1, KCNF1, KCNG3, KCNH2, KCNH8, KCNK10, KCNK12, KCNK3, KCNK5, KCNK9, KCNT2, KCTD16, KCTD9, KDF1, KHK, KIF19, KIF24, KIN, KISS1R, KLC1, KLC3, KLF16, KLHL14, KLK12, KRT8, KSR2, LAMP3, LAPTM4A, LARGE2, LCA5, LCN15, LDHA, LEF1, LFNG, LGALS8, LIAT1, LIFR, LIMCH1, LMAN2, LMLN, LNPEP, LNPK, LONP1, LRATD1, LRBA, LRFN3, LRIG1, LRP11, LRRC40, LRSAM1, LSR, LUC7L, LY6H, LYPD1, LZTFL1, MAF, MANEAL, MAP1LC3A, MAP3K12, MAP6, MAP7, MAPK13, MAPK4, MAPK8IP1, MAPRE2, MAPT, MARVELD2, MAT2B, MBD1, MBNL3, MCM4, MCM5, MCM6, MCRIP2, MEIOC, MEST, MFSD2A, MGST2, MIS12, MLPH, MMAA, MMP14, MOV10L1, MRAP2, MRPL12, MRPL17, MRPL18, MRPL34, MRPL36, MRPL49, MRPL50, MRPL57, MRPS12, MRPS28, MRPS30, MSH4, MTHFD1, MTHFD1L, MTMR7, MUC1, MUS81, MUTYH, MYL5, MYO1D, MYO1G, MYO3A, MYO5B, NACA, NALF1, NAPB, NAPSA, NARF, NARS2, NAXE, NCALD, NDOR1, NDUFA13, NDUFS6, NEBL, NEK11, NEK8, NELL1, NFE2L1, NFYC, NHERF2, NHS, NKAIN2, NKX2-1, NKX2-2, NMD3, NME1, NNT, NOL4, NOLC1, NPM1, NPM2, NPNT, NPTX1, NR0B1, NR2F1, NRSN1, NRTN, NRXN1, NRXN3, NTHL1, NUCB2, NUCLEOLIN, NUP50, NVL, OCIAD2, ODAD3, OPTN, OSBPL2, OSGEP, OTULINL, P4HA2, P4HB, P4HTM, PABIR1, PAH, PAICS, PAK5, PARP6, PASK, PCBP1, PCDH17, PCSK1, PCSK2, PEX39, PFKFB2, PFN1, PGAM2, PGAP1, PGBD2, PGBD5, PGGHG, PGS1, PHACTR3, PHTF1, PHYHIPL, PIAS3, PID1, PIERCE1, PIGQ, PIK3R1, PKIB, PLA2G6, PLD5, PLEK2, PLEKHA2, PLEKHB1, PLEKHG5, PLEKHJ1, PLK4, PLLP, PLOD2, PLOD3, PLP2, PLPP2, PLS1, PLXNB1, PMF1, PNMA3, PNN, PNPLA2, PODXL2, POGLUT2, POLH, POLR3B, POLR3GL, PON1, PON3, POP7, PPCS, PPHLN1, PPID, PPP1R14B, PPP1R15B, PPP1R16A, PPP1R7, PPP2R2B, PRDX1, PRKAB1, PRKDC, PRMT8, PROM1, PRPF19, PRPF38B, PRRG2, PRSS22, PRTFDC1, PRUNE2, PSAT1, PSME3, PTBP1, PTH2, PTH2R, PTPA, PTPRN, PTPRN2, PTPRU, QPCT, QSOX2, QTRT2, RAB11FIP1, RAB34, RAB3B, RAB40B, RAC1, RACK1, RAD1, RAD50, RAF1, RALYL, RANBP1, RANBP2, RANBP3, RASAL1, RASD1, RASSF6, RASSF7, RAX, RBPJ, RCAN1, RCC1, RCC1L, RDH10, RET, RFX2, RGL3, RGS14, RGS17, RGS7, RHOBTB3, RIC3, RIMKLA, RMC1, RNF4, RNF41, RNMT, ROBO1, RORA, RPH3AL, RPL14, RPL18, RPL23, RPL23A, RPL28, RPL32, RPL37, RPL7, RPLP1, RPLP2, RPS11, RPS12, RPS13, RPS14, RPS19, RPS24, RPS25, RPS27L, RPTOR, RRM2, RRS1, RSPH1, RSPH3, RTBDN, RTL8C, RTN1, RTN2, RUFY2, RUFY3, RUNDC3A, RXFP3, SACK1H, SALL1, SAMD10, SARS2, SCAMP4, SCG3, SCGB3A1, SCGN, SCIN, SCN9A, SCNN1A, SEC11C, SEC14L1, SEH1L, SELENOW, SERGEF, SESN2, SESTD1, SETBP1, SEZ6, SEZ6L, SEZ6L2, SF3A1, SF3A2, SGO2, SH2D3A, SHD, SHISA2, SHROOM3, SHTN1, SIGIRR, SIRT2, SIX6, SKAP1, SKAP2, SLBP, SLC16A1, SLC16A3, SLC25A10, SLC25A19, SLC33A1, SLC35D3, SLC36A4, SLC39A14, SLC3A2, SLC5A5, SLC6A17, SLC6A3, SLC6A9, SLC7A14, SLC7A4, SLC7A6, SLC8A3, SLC9A8, SLITRK5, SMARCAD1, SMOC1, SMOC2, SMPD3, SMYD3, SNAP25, SNCAIP, SNRPA1, SNRPE, SNX16, SNX5, SOD1, SOS1, SOX1, SOX11, SOX13, SOX21, SP1, SP8, SPAG1, SPAG4, SPHK2, SPINT2, SPMIP6, SPOPL, SPPL2B, SPPL3, SPTB, SPX, SRPK3, SRRM4, SS18, ST13, ST14, ST8SIA3, ST8SIA5, STARD10, STC2, STK32A, STK32C, STK36, STMN1, STMN2, STX12, STXBP5, STXBP6, STYK1, SULT2B1, SUMF1, SUPV3L1, SUZ12, SYDE2, SYN1, SYNGR2, SYP, SYT13, SYT14, SYT17, SYT7, TACC3, TAF12, TAF15, TARBP2, TBC1D17, TBC1D8, TCEA1, TCERG1L, TCP1, TEC, TEKT2, TESK1, TFCP2L1, TFEB, TGM3, THAP4, THRAP3, TIAL1, TLCD3B, TLNRD1, TMC4, TMEM121B, TMEM125, TMEM150C, TMEM169, TMEM181, TMEM184A, TMEM198, TMEM205, TMEM263, TMEM45B, TMEM61, TMEM80, TNFAIP1, TNFRSF11A, TNFRSF21, TNPO3, TOMM20, TOPORS, TOX, TOX3, TPD52L1, TPPP3, TRAPPC4, TRAPPC6B, TRIM3, TRIM68, TRIM8, TRIM9, TRIP13, TRNT1, TRPM8, TSGA10, TSPY1, TSPY2, TTC39A, TUSC3, UBB, UBE2I, UBE2S, UCHL1, UHMK1, UNC13B, UNG, USP20, VCF1, VGF, VLDLR, VPS16, VPS4B, VWA5B2, WDR19, WEE1, WFDC2, WNT11, WSB2, WSCD1, WWC1, XPO5, XRN2, ZBED8, ZCCHC7, ZDHHC13, ZDHHC14, ZDHHC16, ZDHHC2, ZFP36L2, ZGPAT, ZIC2, ZIC5, ZMAT4, ZMIZ2, ZMYND12, ZNF236, ZNF24, ZNF347, ZNF488, ZNF516, ZNF706, ZNHIT1, ZNHIT2

Column: NIHMS1928302-supplement-4.xlsx-ESC_me-CpG_analyzed_GSE31848-UCSC_RefGene_Name; NIHMS1928302-supplement-4.xlsx-SCLC_me-CpG_analyzed_GSE66295-UCSC_RefGene_Name
Genes (734): AAAS, AASDHPPT, ABCA2, ABCB8, ABCC5, ABCC8, ABCE1, ABCG1, ABHD15, ACSL6, ACTL6B, ADCY1, ADCY2, ADH5, ADHFE1, ADNP, ADPGK, ADSL, AGFG2, AGPAT5, AHI1, AKT1S1, ALAD, ALDH4A1, ALG13, AMD1, AMH, AMIGO2, AMN1, AMOTL2, ANKRD10, ANP32B, ANXA6, AP1S2, AP3B2, APBB1, APBB2, APLP1, APPL1, ARFRP1, ARHGEF7, ARL16, ARMC10, ARMC8, ARMCX1, ARRB2, ARSA, ASCL1, ASGR1, ASPHD1, ATAD2, ATAD3A, ATF4, ATF7, ATF7IP, ATG4A, ATIC, ATM, ATP2B4, ATP5F1C, ATP5F1E, ATP5IF1, ATP5MC2, ATP6V0E2, ATP6V1F, AURKB, AURKC, B3GNT7, BABAM2, BAIAP3, BAMBI, BCAM, BCL2, BCLAF1, BEX2, BEX3, BICD1, BIRC2, BIVM, BLM, BNIP3, BRD8, BRSK2, BTBD17, BTBD3, BTD, CACNA1A, CACNA1D, CACNA1H, CACNA2D1, CACYBP, CADPS, CAMK2B, CANX, CBX2, CBX3, CBX4, CBX5, CBX6, CBX7, CCDC24, CCNA1, CCND1, CCNI, CCT3, CCT4, CCT7, CCT8, CD44, CDC25B, CDC42EP2, CDC42EP3, CDK18, CDK4, CDK5R2, CDKN2D, CDT1, CELSR1, CELSR3, CENPE, CEP97, CETN3, CFL1, CHCHD1, CHD1L, CHGA, CHGB, CHPF, CHST8, CITED1, CLNS1A, CLPP, CNIH4, CNOT4, CNOT6L, CNR1, COG4, COL27A1, COX5A, COX8A, CPE, CPLX2, CRAT, CRY2, CRYBA2, CSNK2A1, CSTF1, CTSF, CXXC4, DACH1, DARS1, DBR1, DBT, DDAH2, DDB1, DDC, DDX17, DDX31, DDX5, DDX54, DERL2, DHX9, DISP2, DLL1, DLST, DMPK, DNAJC8, DNER, DPH3, DPYSL3, DST, DUSP2, DYNC2I2, EBNA1BP2, EEF1A1, EEF1B2, EEF2, EGFR, EGR1, EGR2, EGR3, EID2, EIF2S2, EIF4A2, EIF4E3, EIF5A, ELAVL4, ELK4, ELOVL2, ELP1, EML1, ENO3, ENTPD8, EPRS1, ERH, ESPL1, ESPN, ETV1, EWSR1, EYA2, FABP5, FAM131A, FAM174B, FAM43A, FASTKD4, FBLN1, FBXL16, FBXO10, FBXO44, FBXO9, FCHSD2, FEV, FGF14, FKBP5, FLOT2, FN1, FNBP4, FOS, FRMD4A, FSTL1, FSTL4, FUBP1, FXYD6, G3BP1, GAA, GABRB3, GADD45A, GADD45G, GAS7, GATM, GCH1, GCK, GDAP1L1, GDF15, GDF9, GFRA3, GIGYF1, GMFB, GMPR, GMPS, GNAI1, GNAS, GNG4, GNPAT, GNPTG, GPRASP1, GPSM1, GPX3, GSTO1, GSTZ1, GTF2IRD2B, GTF3C4, GXYLT2, HCFC2, HDLBP, HELLS, HEXB, HMGA1, HMGN3, HMMR, HOOK1, HPCA, HRH3, HS1BP3, HSD17B12, HSF2, HSPA14, HSPD1, HSPE1, HUNK, IARS1, ICA1, IDS, IFFO1, IFRD1, IGSF8, ILDR1, ILF2, ILF3, IMP4, IMPACT, INCENP, INHBB, INPP4A, INPP4B, INPPL1, INSM1, IPMK, IPO7, ISL1, ITM2C, ITPK1, JAM3, JMJD6, JPH4, JUN, JUNB, KBTBD3, KBTBD7, KCNAB3, KCNB1, KCNB2, KCNC1, KCNH2, KCNH8, KCNK5, KCTD15, KCTD17, KCTD9, KIF12, KIF16B, KIF3A, KIN, KLC2, KLF16, KLHDC8B, KLHL8, KTN1, LAPTM4A, LDHA, LFNG, LHX1, LMAN2, LMLN, LNPEP, LPL, LRP11, LRRC40, LRSAM1, LUC7L, LYPD1, MADD, MAGED2, MAML3, MAP1B, MAP2, MAP3K12, MAP4K2, MAP6, MAP9, MAPK4, MAPK8IP1, MAPK8IP2, MAPRE3, MAST3, MAT2B, MBNL3, MCM4, MCM5, MCM6, MEX3A, MGLL, MICALL1, MIS12, MMAA, MMP14, MRPL12, MRPL17, MRPL18, MRPL36, MRPL49, MRPL50, MRPL57, MRPS12, MRPS28, MRPS30, MSH4, MTHFD1, MTHFD1L, MTMR7, MUS81, MUTYH, MXI1, MYEF2, MYO1G, N4BP2L1, NACA, NAPEPLD, NARS2, NAV1, NBEA, NCALD, NCKAP5L, NDOR1, NDUFA13, NDUFS6, NEFM, NEK8, NEO1, NEUROD2, NFASC, NFE2L1, NFYC, NHLH1, NKX2-2, NMD3, NME1, NOLC1, NOTCH1, NOVA2, NPDC1, NPM1, NPTX1, NPTX2, NR4A2, NRXN2, NT5C3A, NUAK2, NUCLEOLIN, NUDT11, NUMBL, NUP210, NUP50, NUP93, NVL, OGT, OLFM1, ONECUT2, OSGEP, OTULINL, P4HTM, PACC1, PAICS, PAK3, PAM, PASK, PAX6, PBX1, PCBP1, PCLO, PCMTD2, PCSK1, PCSK1N, PCSK2, PDCL, PDE1C, PDK4, PDZRN3, PECR, PEX5L, PFN1, PGBD5, PGGHG, PID1, PIDD1, PIK3R3, PITPNC1, PKIB, PLA2G6, PLCH2, PLCXD3, PLEK2, PLEKHJ1, PLK4, PLOD3, PLXNB1, PLXNC1, PMF1, PNMA1, PNMA2, PNN, PNPLA2, POFUT4, POGLUT2, POLH, POLR3B, POMT1, POP7, POU3F2, PPCS, PPID, PPM1L, PPP1R15B, PPP1R7, PRAF2, PRDX1, PRKAB1, PRKACB, PRKDC, PRKX, PRNP, PRPF19, PRPF38B, PRPS1, PRRG2, PRUNE2, PSAT1, PSME3, PSMG1, PTBP1, PTK2B, PTPA, PTPRG, PTPRN, PTPRN2, PTPRS, PTPRU, PXK, PYCR2, QDPR, QPCT, QTRT2, RAB34, RAB3B, RAB3C, RAB6B, RACK1, RAD1, RAD50, RAF1, RAI2, RANBP1, RANBP2, RAP1GAP2, RAP2A, RASAL1, RASD1, RBP4, RCC1, RCC1L, RCOR2, RCOR3, RDH10, RET, REV3L, RFX2, RGL3, RGS11, RGS14, RGS17, RGS7, RHOB, RIC3, RIMBP2, RIMS2, RNF4, RNF41, RNMT, ROGDI, RPH3AL, RPL14, RPL18, RPL23, RPL23A, RPL28, RPL32, RPL37, RPL7, RPLP1, RPLP2, RPRM, RPRML, RPS11, RPS12, RPS13, RPS14, RPS19, RPS24, RPS25, RPS27L, RRM2, RRS1, RSPH1, RTCA, RTN1, RTN2, RUFY2, RUNDC3A, RWDD2A, RYBP, SACK1F, SAMD10, SARS2, SBK1, SCAMP4, SCAMP5, SCG3, SCGN, SCIN, SDCCAG8, SEC14L1, SEH1L, SEMA4C, SESN2, SETBP1, SEZ6L2, SF3A1, SF3A2, SGO2, SGSM1, SHISA2, SLBP, SLC16A1, SLC22A17, SLC25A10, SLC25A4, SLC26A4, SLC29A4, SLC2A5, SLC33A1, SLC35D3, SLC3A2, SLC4A8, SLC5A5, SLC67A2, SLC6A9, SLC7A6, SLC8A1, SLC9A8, SMARCA1, SMARCAD1, SMO, SMPD1, SNAP25, SNPH, SNRPA1, SNRPE, SNX16, SNX5, SOBP, SOD1, SOS1, SP1, SPAG1, SPHK2, SRSF1, SS18, SSBP2, SST, ST13, ST8SIA3, STAC, STC2, STK36, STMN1, STX12, STX1A, STXBP1, STXBP5, STXBP5L, SULF2, SUMF1, SUPV3L1, SUZ12, SYP, SYT13, SYT14, SYT5, SYT7, TACC3, TAF12, TAF15, TAMALIN, TARBP2, TBC1D16, TBC1D17, TCEA1, TCEAL1, TCP1, TCP11L2, TEAD2, TEKT2, TENT5A, TGFBR3, THOC5, THRAP3, TIAL1, TMCC1, TMEFF1, TMEM108, TMEM125, TMEM158, TMEM25, TNFAIP1, TNFRSF11A, TNFRSF11B, TNFRSF21, TNKS, TNPO3, TOMM20, TOPORS, TOX3, TRAPPC4, TRAPPC6B, TRIL, TRIM3, TRIM35, TRIM8, TRIP13, TRMT10A, TRNT1, TSHZ1, TSPAN9, TSPYL4, TSSC4, TTLL7, TUBA1A, TUBB2B, TUBB3, UBE2I, UBE2O, UNC13A, UNC80, UNG, UPP1, USP18, USP20, VCAN, VEZT, VGF, VIM, VMAC, VOPP1, VPS16, VPS37D, VWA5B2, WDR7, WEE1, WFIKKN2, WNK2, XPO5, XRN2, YAP1, YPEL1, YPEL3, ZCCHC7, ZDHHC14, ZDHHC16, ZFP36L2, ZGPAT, ZMYM2, ZMYND12, ZNHIT1, ZNHIT2

Column: NIHMS1928302-supplement-5.xlsx-ASCL1-target_genes-ABAT
Caption: gene expression analyses by RNA-seq (DESeq2), whereas MYC-target genes were simultaneously suppressed (Figure S2; **Table S4**)
Genes (806): ABLIM2, ABTB3, ACBD7, ACTL6B, ACVR2A, ADA, ADAMTSL2, ADCY5, ADCYAP1, ADSS1, AGMO, AGR3, AK7, AKR1C3, ALCAM, AMACR, AMPH, ANK2, ANKRD35, ANKRD37, ANKS1B, ANO4, ANO9, ANXA11, AOC3, AP3B2, APLP2, APOBEC3B, APOD, ARFGEF3, ARHGAP24, ARHGEF38, ARHGEF7, ARL4A, ARMCX4, ASCL1, ATAD1, ATCAY, ATG4D, ATG9B, ATP2A3, ATP4A, ATP5MC1, ATP6V0A4, ATP8B1, ATP9B, AVP, AZGP1, B3GNT5, B3GNT8, BAALC, BAIAP3, BAMBI, BARX1, BBS1, BCAM, BCAT2, BCHE, BCL2, BDKRB1, BEND5, BEST3, BHLHE22, BIK, BIRC2, BMAL1, BMP8A, BMP8B, BNIP3, BRD10, BRI3BP, BRSK2, BSN, BSX, BTBD17, C12orf75, C1QL3, C1orf210, C2CD4A, C2CD4B, C2orf15, C3orf52, C4BPA, C9orf72, CA5A, CA8, CACNA1A, CACNA1E, CADM1, CADPS, CADPS2, CALCA, CALCB, CALM1, CALML3, CALY, CAMK1D, CAMK2D, CAMK2N2, CANT1, CASP6, CASP7, CBLN1, CBLN2, CCDC178, CCDC191, CCDC24, CCDC28B, CCNA1, CCR10, CCSER2, CD46, CDC50B, CDH1, CDH9, CDK5R1, CDK5R2, CDKN2C, CEACAM5, CEBPD, CEL, CELF3, CELF4, CEP112, CEP15, CEP162, CEP192, CER1, CERS4, CFAP119, CFAP61, CFAP65, CFHR3, CFLAR, CGA, CHD7, CHGA, CHMP4C, CIB4, CIMIP2C, CIROZ, CISD3, CLDN18, CLDN3, CLDN5, CLDN7, CLGN, CLIC6, CNDP2, CNKSR3, CNOT6L, CNRIP1, CNTNAP2, COL22A1, COMMD8, CORT, COTL1, COX17, CPA2, CPD, CRACDL, CRIP2, CRY1, CRYBG2, CRYM, CSAG1, CSMD2, CTNNA2, CTSE, CXCL14, CXCR4, CXXC4, CYB561, CYB5A, CYB5R1, CYP2J2, CYP51A1, DAPL1, DBH, DCLK1, DCX, DDC, DEAF1, DEUP1, DGKB, DLK1, DLL1, DLL3, DLL4, DLX5, DLX6, DMPK, DNAJC1, DNAJC12, DNAJC6, DNALI1, DNASE1L2, DNER, DNM2, DOK6, DPCD, DPP6, DTNA, DTX1, DUSP26, DUSP8, ECM1, EFHD2, EFNA1, ELAVL2, ELAVL3, ELAVL4, ELF1, ELMO1, ENTPD2, ENTPD8, EPB41, EPCAM, EPOR, ERICH5, ERO1B, ERP44, ESPN, ETS2, EVA1A, EXTL3, F11R, FAAH, FAAH2, FABP5, FABP6, FAM111A, FAM131A, FAM149A, FAM163B, FAM174A, FAM178B, FAM3B, FBLN7, FBXW7, FERMT1, FGD3, FGF14, FMN2, FMR1NB, FOXA2, FOXB1, FOXC1, FOXG1, FOXJ1, FRMPD2, FUT1, FUT9, FXYD2, GABRB3, GAD2, GADD45G, GALNT3, GAREM1, GCA, GCH1, GCK, GDF15, GDI1, GFI1, GFRA3, GHRH, GJB1, GLRA3, GLS2, GLYATL3, GNAO1, GNG2, GNG8, GOLGA7B, GOLT1A, GPC3, GPR152, GPR6, GRAMD2A, GRIK3, GRIN2C, GRIP1, GRM2, GRM8, GRP, GSDMA, GULP1, HABP2, HCN2, HCRT, HDAC5, HES1, HMG20B, HMSD, HOOK1, HPSE, HRH3, HS3ST1, HS3ST6, HSPA5, HTR3A, ICA1, ICAM2, ID2, IFT70A, IGFBP2, IGFBP5, IL10RB, IL17A, IL17C, IL23A, ILDR1, INF2, INO80E, INPP4B, INPPL1, INSM1, ISL1, ISLR2, ITGB1, ITPR3, JAG2, JAKMIP2, JAM3, JHY, KCNA1, KCNC1, KCNF1, KCNG3, KCNH2, KCNH8, KCNK10, KCNK12, KCNK16, KCNK3, KCNK9, KCNMB2, KCNT2, KCTD16, KDF1, KHK, KIF19, KIF24, KISS1R, KLC1, KLC3, KLHL14, KLHL41, KLK1, KLK11, KLK12, KRABD1, KRT18, KRT8, KRTAP5-3, KSR2, LAMP3, LARGE2, LCA5, LCN15, LEF1, LFNG, LGALS8, LIAT1, LIFR, LIMCH1, LIPH, LNPK, LONP1, LRATD1, LRBA, LRFN3, LRIF1, LRIG1, LRP11, LRRC75A, LRRIQ4, LSR, LY6H, LYG2, LYPD1, LZTFL1, MAF, MAGEA1, MAGEA10, MAGEA12, MAGEA3, MAGEA4, MAGEA6, MAGED4B, MANEAL, MAP1LC3A, MAP6, MAP7, MAPK10, MAPK13, MAPK4, MAPK8IP1, MAPRE2, MAPT, MARVELD2, MBD1, MBNL3, MCRIP2, MEIOC, MEP1B, MEST, MFSD2A, MGAT4C, MGST1, MGST2, MICAL2, MIEN1, MLPH, MMP26, MOV10L1, MRAP2, MRPL34, MTMR7, MUC1, MUC20, MYL5, MYO1D, MYO3A, MYO5B, MYT1, NALF1, NAPB, NAPSA, NARF, NARS2, NAXE, NCALD, NDST4, NEBL, NEK11, NELL1, NHERF2, NHS, NKAIN2, NKX2-1, NKX2-2, NMUR2, NNT, NOL4, NPC1L1, NPM2, NPNT, NPPA, NPTX1, NR0B1, NR0B2, NR2F1, NRSN1, NRTN, NRXN1, NRXN3, NTHL1, NUCB2, OCIAD2, ODAD3, OPTN, OR51E2, OSBPL2, OTULINL, P4HA2, P4HB, P4HTM, PABIR1, PAGE4, PAH, PAK5, PARP6, PCDH17, PCDH20, PCP4, PCSK1, PCSK2, PEX39, PFKFB2, PGAM2, PGAP1, PGAP4, PGBD2, PGBD5, PGC, PGGHG, PGS1, PHACTR3, PHTF1, PHYHIPL, PIAS3, PID1, PIERCE1, PIGQ, PIK3R1, PIPOX, PKD1L3, PKIB, PLD5, PLEK2, PLEKHA2, PLEKHB1, PLEKHG5, PLLP, PLOD2, PLP2, PLPP2, PLS1, PLXNB1, PNMA3, PNMA5, PNMA6A, PODXL2, POF1B, POLR3GL, PON1, PON3, PPARGC1A, PPHLN1, PPP1R14B, PPP1R16A, PPP1R37, PPP2R2B, PRADC1, PRMT8, PROM1, PRR15L, PRRG2, PRSS22, PRTFDC1, PRUNE2, PTH2, PTH2R, PTPRH, PTPRN, PTPRN2, PTPRU, QPCT, QSOX2, RAB11FIP1, RAB17, RAB19, RAB3B, RAB40B, RABL2A, RAC1, RALYL, RANBP3, RASAL1, RASD1, RASSF6, RASSF7, RAX, RBPJ, RCAN1, RELCH, RET, RETNLB, RFX2, RGL3, RGS17, RGS4, RGS7, RHOBTB3, RIC3, RIMKLA, RMC1, RNF133, RNF148, RNF183, RNF186, ROBO1, RORA, RPH3AL, RPTOR, RSPH1, RSPH3, RSPH4A, RTBDN, RTL8C, RTN1, RTN2, RUFY2, RUFY3, RUNDC3A, RUNX1T1, RXFP3, S100Z, SACK1H, SALL1, SCG2, SCG3, SCG5, SCGB1A1, SCGB3A1, SCGB3A2, SCGN, SCIN, SCN2A, SCN3A, SCN9A, SCNN1A, SEC11C, SEC14L1, SELENBP1, SELENOW, SERGEF, SERPINA1, SERPINI1, SESTD1, SETBP1, SEZ6, SEZ6L, SEZ6L2, SFTA2, SFTPA1, SFTPA2, SFTPB, SFTPC, SFTPD, SH2D3A, SHD, SHISA2, SHISA8, SHROOM3, SHTN1, SIGIRR, SIRT2, SIX6, SKAP1, SKAP2, SLC16A3, SLC17A4, SLC25A19, SLC25A25, SLC26A9, SLC2A12, SLC35D3, SLC35G2, SLC36A4, SLC39A14, SLC44A5, SLC6A17, SLC6A3, SLC7A11, SLC7A14, SLC7A4, SLC8A3, SLITRK5, SMOC1, SMOC2, SMPD3, SMYD3, SNAP25, SNCAIP, SNX16, SOX1, SOX11, SOX13, SOX2, SOX21, SP8, SPAG1, SPAG4, SPINK1, SPINT2, SPMIP6, SPOPL, SPP1, SPPL2B, SPPL3, SPRR1A, SPTB, SPTSSA, SPX, SRPK3, SRRM4, ST14, ST18, ST8SIA3, ST8SIA5, STARD10, STK32A, STK32C, STK36, STMN1, STMN2, STX19, STXBP5, STXBP6, STYK1, SULT2B1, SUOX, SVOP, SYDE2, SYN1, SYNGR2, SYP, SYT1, SYT13, SYT14, SYT17, SYT4, SYT7, TAAR1, TAGLN3, TAPBP, TBC1D8, TCEAL2, TCERG1L, TEC, TEKT2, TESK1, TFCP2L1, TFEB, TFF3, TGM3, THAP4, TLCD3B, TLNRD1, TMC4, TMEM121B, TMEM125, TMEM150C, TMEM154, TMEM169, TMEM176A, TMEM178A, TMEM181, TMEM184A, TMEM198, TMEM205, TMEM255B, TMEM263, TMEM31, TMEM35A, TMEM45B, TMEM61, TMEM80, TNFRSF11A, TNFRSF21, TNNT1, TOX, TOX3, TPD52L1, TPH1, TPPP3, TPRN, TRIM3, TRIM68, TRIM9, TRPM8, TSGA10, TSPAN1, TSPAN8, TSPEAR, TSPY1, TSPY2, TTC39A, TUBA3C, TUSC3, UBALD2, UBB, UBE2S, UCHL1, UCN3, UHMK1, UNC13B, UNC79, USP20, VCF1, VGF, VIL1, VLDLR, VPS4B, VWA5B2, VWC2L, WBP1L, WDR19, WDR45B, WFDC2, WNT11, WSB2, WSCD1, WWC1, ZACN, ZBED8, ZDHHC13, ZDHHC14, ZDHHC2, ZIC2, ZIC5, ZMAT4, ZMIZ2, ZNF165, ZNF236, ZNF24, ZNF322, ZNF347, ZNF488, ZNF516, ZNF706, ZP1, ZSWIM8

Column: NIHMS1928302-supplement-5.xlsx-NEUROD1-target_genes-AANAT
Caption: gene expression analyses by RNA-seq (DESeq2), whereas MYC-target genes were simultaneously suppressed (Figure S2; **Table S4**)
Genes (688): ABCA5, ACACB, ACSL6, ADAM11, ADAMTS8, ADARB1, ADCY7, AIF1L, AIPL1, AK5, AKAP6, AKT3, ALDH4A1, ALK, ALOX5AP, ALPL, AMOT, AMOTL2, ANGPTL2, ANKRD55, AP1S2, APBA2, APOBEC2, APOL4, ARHGAP36, ARHGAP42, ARHGDIG, ARHGEF25, ARHGEF4, ARHGEF6, ARPP21, ARR3, ARSD, ARSF, ASAP3, ASB2, ASCC2, ASIC1, ASIC4, ASPDH, ASS1, ASTN2, ATOH7, ATOH8, ATP2B2, ATP2B3, ATP2B4, ATP5MC2, ATRX, B3GAT1, B3GAT2, BAIAP2, BARHL1, BCAN, BCAR1, BEX5, BHMT, BIN1, BLTP3B, BMPER, C14orf93, C1QL2, C1QTNF4, C1orf87, C22orf31, C3orf18, C7orf33, C7orf57, CA4, CABP7, CACNA1F, CACNA2D2, CACNA2D4, CAD, CADM3, CALB2, CALN1, CAMK4, CAMKV, CBX2, CCDC102A, CCDC50, CCNJL, CCSAP, CD248, CD44, CD5, CD99, CDC42EP2, CDH23, CDH5, CDHR1, CDK6, CDKAL1, CDO1, CEBPA, CECR2, CELSR1, CELSR2, CEP128, CEP55, CERKL, CFAP20DC, CFAP298, CHAMP1, CHN2, CHRNA1, CHRNA3, CHRNB4, CHST3, CHST8, CITED1, CLASP1, CLDN14, CLIP3, CLVS1, CMTM5, CNMD, CNR1, CNTN1, CNTN2, COA7, COL27A1, COL4A5, COL4A6, COL8A2, COL9A2, COL9A3, COLEC12, CORO2B, COX4I2, CPVL, CPXM1, CRHBP, CROCC, CSAD, CSDC2, CTNNA1, CTNND2, CUX2, CYP1B1, CYP2W1, CYYR1, DAB2IP, DACH1, DAND5, DBN1, DBX1, DCC, DCHS1, DCT, DDAH2, DDN, DIRAS1, DISP3, DLX3, DMRTA1, DNMT3L, DOC2B, DOT1L, DPF3, DPH1, DRAXIN, DRD2, DST, DZIP1, E2F7, EBF1, EBF3, EDA, EDN3, EFNB1, EFS, ELFN2, ELMOD1, ELN, EMILIN3, EML1, EMX2, ENC1, EPB41L5, EPHA8, EPHB2, EPHB4, EPHB6, ESRRG, ETV5, EVC, EVX1, EXTL1, EYA2, FABP7, FAIM2, FAM131B, FAM135B, FAM162B, FAM241A, FAM43B, FBLN1, FBXL7, FBXO7, FERMT2, FEV, FGFRL1, FHL1, FLRT2, FNDC5, FOXI3, FRMD3, FRMD4A, FRMD6, FSCN1, FSD1, FSTL1, FYN, FZD10, FZD7, GAB3, GABRA5, GABRB2, GABRD, GADD45A, GALNT14, GALNT16, GALNT17, GAP43, GAS2, GAS7, GATM, GDAP1L1, GFRA1, GJD2, GKAP1, GLB1L3, GLCE, GLI2, GLT1D1, GNAT2, GNB3, GNGT2, GNMT, GOLGA8A, GP9, GPR173, GPR26, GPR75-ASB3, GPR88, GPSM1, GRIK4, GRIN2D, GRM4, GRTP1, GSC, GSE1, GSG1, GUCA1A, H2AC25, HAMP, HAPLN1, HBM, HEATR1, HECW2, HLA-DQA1, HLA-DQB1, HLF, HLX, HOMER2, HOXA7, HOXA9, HOXC6, HPCA, HR, HS3ST5, HSPA2, HTR1A, HUNK, ID4, IFNAR2, IGDCC3, IGF2BP2, IGFBPL1, IGSF1, IGSF11, IGSF9, IL12RB2, IMPG2, INKA2, INSM2, IRF8, ISL2, ITGA7, ITPRIP, ITPRIPL1, JAM2, JMJD1C, JPH3, JPH4, KCNAB3, KCNB1, KCNG1, KCNH5, KCNJ12, KCNJ4, KCNJ6, KCNJ8, KCNK17, KCNN1, KCNQ2, KCTD15, KCTD7, KIAA1191, KIAA1549L, KIAA1614, KIF11, KIF12, KIF5A, KIF7, KIRREL1, KIRREL2, KLHDC8A, KREMEN1, KRT14, LAMA1, LDOC1, LGALS7, LGALS7B, LGR6, LHX1, LIME1, LMO1, LMO2, LOXL1, LRFN2, LRFN5, LRP3, LYST, MAB21L1, MAGEH1, MAP1B, MAP3K19, MAP3K7, MARCKS, MAST3, MCC, MCF2L, MDFI, MDGA1, METRN, MEX3A, MFAP4, MFNG, MICALL1, MIMS2, MMD2, MMP1, MOXD1, MRPS9, MSI1, MTCL1, MTCL2, MYBPHL, MYH6, MYH7, MYOCD, MYOD1, MYT1L, NAP1L3, NCAN, NDN, NDRG2, NEFL, NEFM, NELL2, NEUROD1, NEUROD2, NEUROD4, NEUROD6, NEUROG1, NEUROG2, NFIA, NFIB, NHLH1, NHLH2, NIBAN1, NKAIN1, NKD1, NLGN4X, NLRC5, NNAT, NOB1, NOS2, NOTCH1, NOXO1, NPR2, NPS, NPTX2, NPY, NR5A2, NREP, NRIP1, NRXN2, NTMT1, NTN1, NTNG2, NTRK1, NUDT11, NUMBL, NXN, NXPH3, NYAP2, OGA, OLFM1, OLIG2, OPLAH, OPRK1, OTX2, OXA1L, P2RX1, PABPC4, PACSIN3, PAK3, PALM, PALM3, PAQR9, PAX6, PCARE, PCCB, PCDH8, PCDHA11, PCOLCE2, PDC, PDE1C, PDE6G, PDE6H, PDE9A, PHC1, PHF21B, PHOX2B, PIANP, PIWIL2, PKDCC, PKNOX2, PLAAT1, PLCD3, PLCG1, PLCH2, PLCXD3, PLPP7, PLPPR1, PLPPR4, PLPPR5, PLXNC1, PNMA2, PODN, POPDC1, POU3F1, POU3F2, POU5F1, POU5F1B, PPAN, PPEF1, PPFIA2, PPP1R14A, PPP1R17, PPP1R27, PPP2R2C, PPP4R4, PRDM8, PRDX1, PREX1, PRIMA1, PRKAR2B, PRKX, PRL, PROKR1, PRPH, PRRG3, PRSS33, PSTPIP1, PTPN21, PTPRS, PTPRT, PTX3, RAB3C, RADIL, RAI14, RAPSN, RASGEF1C, RASGRP1, RASL10A, RASSF9, RAX2, RBFOX3, RBP3, RBP7, RCOR2, RCVRN, RD3, REEP1, RFPL1, RFPL3, RFX7, RGMA, RGS10, RGS16, RGS20, RHBDF2, RHBDL3, RIMS3, RIN1, RIOX2, RNF112, RNF38, RPL3L, RPRM, RPS28, RPS6KL1, RS1, RTL5, RTN4R, RXRG, SBSPON, SCAMP5, SCARA3, SCHIP1, SCN1B, SCN3B, SCUBE2, SELENOM, SEMA5B, SEMA6A, SEMA6D, SERINC5, SESN3, SGCA, SGCD, SH3GL2, SH3KBP1, SH3PXD2B, SHF, SHOX2, SIX3, SLA, SLAIN1, SLC16A2, SLC16A9, SLC17A6, SLC17A7, SLC1A7, SLC22A17, SLC24A2, SLC24A5, SLC25A29, SLC26A4, SLC2A5, SLC35E4, SLC35F4, SLC38A5, SLC38A8, SLC39A11, SLC4A8, SLC5A10, SLC7A8, SLCO4C1, SLITRK2, SLN, SLX9, SMO, SMPD4, SMTNL2, SMYD1, SNCB, SOWAHC, SOX9, SP5, SPINK4, SPNS3, SPON1, SPSB4, SPTBN4, SRXN1, SST, SSTR2, ST3GAL6, ST6GALNAC2, ST6GALNAC5, ST8SIA1, ST8SIA2, STAC, STAC2, STRA6, STXBP1, STXBP5L, SULF2, SYNDIG1, SYNGR1, SYNGR4, SYNPR, SYT6, SYTL4, TACR2, TAFA5, TAL2, TBX18, TCEAL6, TCEAL7, TCF15, TCF3, TCF4, TCP10L, TEAD2, TEAD4, TECPR1, TFAP2C, TGFB3, THBS4, THOC5, THRSP, THSD7B, TIA1, TLE4, TMCC2, TMEFF1, TMEM132E, TMEM177, TMEM200C, TMEM237, TMEM240, TMEM98, TNNC2, TNPO1, TP53I11, TPRX1, TRIL, TRIM65, TRPV4, TRPV6, TSHR, TSHZ3, TSPAN18, TSPAN5, TSPAN9, TSPOAP1, TTC7B, TTC9B, TTLL12, TTYH2, TUB, TULP1, TYRO3, UBAP2, UBASH3B, UGT3A1, UNCX, UPP1, USP9X, VGLL4, VPS37D, VXN, WDR86, WFIKKN2, WIPF3, WNK2, YPEL1, ZBTB18, ZBTB46, ZDBF2, ZDHHC22, ZDHHC8, ZEB1, ZEB2, ZFPM2, ZFTA, ZHX2, ZIC3, ZIK1, ZMIZ1, ZNF217, ZNF354C, ZNF385D, ZNF423, ZNF436, ZNF521, ZNF536, ZNF682, ZNF69, ZNF844, ZSCAN2
